Paper: PMC12721125 (part 36 of 164)
Source: Rummagene, which extracts columns of genes from supplementary tables. Genes are given as human symbols even where the study used another organism, and not in the table's order.

Column: peerj-13-20467-s006.xlsx-c5_go_v2023_2_Hs_symbols-Unnamed_90
Genes (1585): PLA2G1B, HLA-DRA, HTR2C, EDN3, TAF12, CD4, PLRG1, NPC1, INSYN2A, RXRB, LGALS1, MTSS1, LGALS3, ARFGAP2, PHACTR4, TGM2, H2AB3, FRAS1, CD28, CHCHD10, ECSIT, FGF8, WRNIP1, TP53, GFER, FBP2, TARBP1, COQ10A, OGT, DMBT1, HSP90B1, NCKAP1L, NOG, STAT1, PAK1, ALDOB, CLSTN1, SERPINA12, GLUD2, CEACAM6, NOP2, BBOX1, ITGA4, SLC9C1, NUP35, BAAT, TRADD, KAT6B, ONECUT1, CHAT, JPH2, RIPK2, TRIM13, CRTAM, SCN2B, PDE2A, SRC, APOBEC3F, TMED2, CAMK2A, PARD6A, FAT2, TAF11L3, ROCK2, UBE2B, SOX17, DCLK3, NR1D1, ELOVL6, PTGES3, PRNP, ITGB3, MAP3K5, MED30, WDR77, QKI, VIP, GALR3, GRIN2B, MOB1B, OR10S1, TRAM1, CHMP4A, VBP1, CDK5R2, DAB2, FOXP1, SCX, ITGB1BP1, EIF2B5, MEIKIN, CYP7A1, MYBBP1A, GPAM, MMP1, POU2F1, DNAJC1, NLGN2, RPL35A, CAPRIN2, DLG1, LIFR, SLC22A13, ETS1, NPLOC4, NOXA1, SPI1, BDKRB2, CNOT11, MDK, BIRC2, ISG20, BDKRB1, PIBF1, MED12, ERBB2, CD33, FBXO5, ELANE, ST6GALNAC4, WNT4, ECM1, UGDH, DEFB104B, HLA-DRB4, SHFL, CSTL1, IL5RA, PPP1R10, ATF5, KANSL1, BCL11A, DGAT1, HADHB, SPAST, PLA2G2E, AKR1B10, DGKB, DLGAP1, UNC119, PDGFRA, GDF15, KNSTRN, MARCHF7, CDK6, CCL2, LDB3, CDC6, SORBS3, EFNB2, RASGRP1, CCR1, DEFB104A, PRKAR2A, APP, INPP4B, RC3H1, DLG5, JMJD8, KRTAP9-1, MCM3AP, EPB41, CMTM5, DCBLD2, DDX41, STAT3, ATP2A3, NOD2, CAPRIN1, CDK16, ITGA9, GRIA1, TOGARAM1, DEFB114, GNRH1, ARHGAP10, LRIG2, FAM20C, GNA13, CLIC1, NDUFS2, TYW3, KAT5, RELN, FKBP1B, CENPE, SSH2, SLC2A13, ATP5MGL, ZNF568, NMT1, CYP26B1, DCST2, DEFA1, DHRS11, CLIP1, IDE, CALCOCO2, ZDHHC23, CBX7, PDE6G, NDUFS8, DDX5, IRF5, DOCK8, NOX5, MMP2, MAPK14, CFAP20, TIAM1, IGF1R, BAIAP2, HSPD1, ANAPC7, C4B, RSAD2, CHST10, GDF11, TOMM70, CSAD, TMEM161A, BIRC3, CUL3, LPCAT2, PIGP, ASS1, CKLF, CRBN, CDC14A, RAB21, PCNA, PFKFB2, CHCHD2, CEP43, HACD2, OSBPL2, C2CD4B, SETBP1, RAD50, ITGB2, MAP2K5, EXT1, PPP3CC, ERP44, SCN5A, SHMT2, ECI2, TSR3, GOT2, FLCN, DRC4, HMOX1, APBA1, TCF21, TEKT2, BBS9, VWA2, CTLA4, CENPF, GREM1, DSP, PLAC8, PMS2, GPI, NLRP2, JAK2, PTCD3, TMEM38A, DRD2, SYNE1, MSN, SERP2, TIMM21, NXF1, CUL4B, G6PD, MAGI2, LAX1, NCF1, CHMP7, BEST2, DFFA, DRC1, ZMIZ1, ATP6V1B2, TMEM109, G2E3, SIPA1L1, MAGEA2B, INSIG2, CNOT3, TDP2, UBASH3B, PNPT1, PPARG, SEMA4A, PUM2, ZDHHC2, TP73, ARHGAP32, BRINP1, ARHGAP25, HNRNPA2B1, SLC1A1, DDA1, EVI5L, UCP2, FA2H, COL7A1, CCM2, CLDN19, PNPLA3, CHD7, CHST9, STEAP2, ERCC6, MAPKAPK2, ASGR1, CTNND2, MARVELD2, COG3, ATP6V0C, PUF60, HAX1, PKD1, EPN2, RNASE10, YTHDF3, RELA, DMRTB1, CYP24A1, IL15, ING2, TMED3, LSM1, SLC35F6, ID4, MYL2, USP16, VMA22, SARS1, ATP12A, METTL2B, CMTM3, ING4, KRT86, ARHGAP35, SPATA13, PFKL, POLDIP2, RUVBL1, NOTCH1, GLP1R, KCNMA1, HES1, ITGB8, IL20, NOS1, LYPLA1, PTK2, SLC12A3, EPS8, CTNNB1, POLE3, POLR2C, KCNJ5, CDK1, MEIS3, GATA3, CYBA, B2M, TCAP, KLHL41, CYGB, B4GALT2, CHD6, CASP2, MPV17L2, ACSS1, HDAC1, NR4A1, PHLPP2, PAXIP1, SAA2, WT1, VPS72, RPS3, XPOT, HMGCS1, IDH3A, COLEC10, TERT, HPS4, DPEP2, POLB, DUSP7, CATSPERZ, CILK1, DHFR, CASP5, ITGB1, XPR1, CEACAM1, IL2RG, CEP63, PEX13, ARHGAP9, GLI3, TOE1, FAM50A, DNAAF11, MAGEF1, ATP2B4, CDC14C, ERAS, ANGPT2, EFEMP1, CIMIP2C, CD177, TDRD7, PKN2, PAX8, HBA1, ARAP1, SEC61A2, UBAP2, CC2D1A, TAFA3, ITPR3, PTPRC, UNC13D, ALB, TTC36, SDHA, PLEKHA2, PANO1, HIP1R, PIK3CA, CRABP2, TOMM20L, UVRAG, VEGFA, BLZF1, USP46, MIER3, COPS2, FOXJ2, KCNJ2, PIK3C3, STARD10, P2RX5, SKIL, ALDH2, EPGN, LYPLA2, CRTAC1, WNK4, MT-ND5, SFN, PINK1, ATP1B2, DHX33, TAF11L6, KLF6, TAOK2, OCA2, HOXA9, YWHAB, STX8, MPHOSPH8, FGF20, NPTX2, CLN6, CLEC4G, WDR83, NDUFV1, UBXN7, NLN, PDCD6, CDK2AP2, SHANK1, DVL2, RFPL1, GDPGP1, NEU3, GRIN2D, APEX1, MICALL1, SIX2, UPP2, DPEP1, TRIML2, LMOD2, SEPTIN2, PLP1, DCDC2, QRFPR, SLC22A11, GNGT2, BSX, SMO, NUCKS1, KLF13, ATP6V1A, CHMP2B, PRKCB, SLC9A8, NPM1, TSR1, RBMY1J, KLHL31, MAP4, CPLX1, AUP1, SLC25A22, EFNB3, COASY, RUNX3, HDAC9, CNTN1, CAPZA3, KIRREL3, CAPN13, CSNK2A1, EIF5A, GSK3A, NDRG4, CEND1, FZD2, KIFC2, BCL2L1, IQCF1, HSPB7, CDK5RAP3, OR1I1, IL1RAP, YOD1, CXCL10, MAP2K6, KCNE2, ALDH18A1, COX6A2, KLHL22, SOX6, NGB, HMGA1, ARHGEF10L, IK, UBR4, DDX3X, PTGS2, FLI1, SYNJ1, SLC7A11, CREBL2, PIWIL2, USP15, FFAR3, NGF, HAS3, CENPU, TEX264, DEFA3, PPP6R3, TXN, VTI1A, TCF7L2, MT-ND6, ARRDC1, NPPC, METRNL, KCNA4, SNX12, HACD4, FBXO7, FSCN1, RIMS2, KHK, UBQLN2, HAS1, MELK, PDRG1, SPSB4, TP63, SLC17A8, EDN1, ATP6V1E1, GSN, RCE1, C3, IL15RA, NKD1, LAMA4, PGC, GINS4, OBSL1, ASPM, FXR1, KCNT1, COL1A1, HPGD, CDK4, SLC12A6, HEY1, ADIPOQ, SYT5, OPN3, SMARCE1, LYVE1, DBN1, ATAD1, MEF2A, SPTBN5, SELENOK, BCAS3, SLC26A9, CATSPER4, GDE1, BPTF, CACNG7, APOBEC3B, CCNC, IFT22, PDIA3, DRC9, YWHAQ, KCNB1, CYP2D6, PROM1, KIF14, EPHB3, SNCA, SEMA6D, MAGEA3, ARCN1, UQCC2, H1-8, BACE1, HOXA1, MTFMT, CDK5, CREBBP, DDX56, MATK, DNAJC13, EHMT2, ANXA1, OTUB2, ATG5, LPA, PCNT, KANSL3, LHX2, RECK, TRAF3IP2, CDC123, MFSD2A, SEMA7A, PSTPIP2, KIAA1614, STK4, DCLRE1B, ARL4D, ARHGEF28, PCK1, DDX21, IRS2, ARHGAP8, RARA, PDPK1, SULT1A1, SOD3, CCDC63, ARHGEF2, CAVIN4, RPE65, LRRC8B, DUS2, LOX, MAP2, DAG1, ARL6IP1, ULK3, JARID2, SLC18A2, PIM1, MAPK1, MEN1, PLEKHF1, BTG2, HAP1, CREB3L1, ASTN2, WNT3, WASHC1, EFNA5, BRCA2, CIAO3, ATP5F1A, BCAR1, DDIT3, POLR1B, PDHA1, SEMA4C, IL16, GSX1, FER, KLHL9, LOXL3, BMP8A, IL34, HELB, CFAP58, RPS2, CDK5R1, IGBP1, ARHGAP24, APOC1, CYP1B1, CAPN3, FEZF1, ANKRD23, MAML2, DGKI, APOL3, CD300LG, LPL, FKBP1A, OTUD5, BEX1, PCID2, DDR2, TICAM1, HOXA13, NDUFS7, LACRT, BAG6, ATP11C, SRP19, RHOA, PTH, BRIP1, IHH, SLF2, CAMK1D, INPP5J, COPB1, RANBP17, SLC23A3, ZNF675, LIG1, ELAPOR1, NRG1, IRAK4, CMKLR1, POPDC2, HSPA8, PGM1, ATP8A1, AP4S1, SLC34A1, SMAD3, DICER1, ARHGEF40, CCNK, PHB2, TF, ASCL1, NR1H3, CNOT7, METTL14, PROX1, FUT7, MAPK8IP2, ATP6V0D1, ARID2, MTPN, FSTL3, RBPMS2, CASP9, BRCC3, BRAF, MILR1, BICDL1, GPHB5, LATS2, SAMD9, KIF23, PFN2, EREG, HNRNPD, CAMSAP3, SOX8, SLC22A8, ENG, TBKBP1, NTF4, TFDP3, IMPA1, ATP6V0D2, NUP54, PLA2G7, SLC25A12, EGLN1, BCHE, EXOSC4, GAS2, SPACA3, FLRT1, MIDN, CDH22, RAB39A, SLC46A1, ISG20L2, APH1A, SPRED1, METTL21C, F11R, SOX10, KDM4E, IL13, EPPK1, XRCC3, CARD8, USP22, F2RL1, SAPCD2, MYO1D, DYNC1I1, SPATA2, KLF4, HELQ, TSPAN32, EPHA4, CDCA8, GRIN3B, NKX2-5, CLIP3, P2RX1, GNAT1, RGMA, GNB3, DEPDC5, SFRP1, HBB, RNASEL, TSPAN15, VPS11, RASD2, GIPC1, MEOX2, UBE2J2, CHMP4C, ENPP2, NUDT15, CRTC3, TESK1, IL2, APOA1, FASTKD2, RAC2, LAMB2, BMP2, CNN2, GGA1, CD40, OSTN, GLUD1, AP5M1, TGFBR2, NR5A2, RAB1A, NANOG, MEF2C, SURF1, CRHBP, JAML, WASF3, GUCA1A, ODAD3, ERCC3, CFAP126, DOP1B, THBS1, PTCH1, ZBP1, CCNL2, NR1H2, PTPN20, FABP4, SLC2A2, BHLHE23, CATSPER3, DDAH2, IRX1, ASIP, TSSC4, TTLL12, CBL, CSTB, CEMIP, GCK, LARGE1, TENT4B, TET2, HRG, CYCS, FUBP1, SLC38A3, F2R, PLSCR1, AKT1, FBP1, CIB3, CALM3, TASOR, MAP2K4, RETN, RGN, TDG, CAMK1G, PRDM13, SLC4A9, WWTR1, CAPN2, FGF7, SOD2, VIRMA, FUT8, DLEC1, NBR1, C5AR1, FRAT1, SPNS1, TUBA3E, ACTB, TXLNB, UBE3A, TAP2, TCF15, B4GALT1, CENPI, BAK1, BMP4, GAL, C15orf62, SLC1A5, OSBPL11, BBS1, LPCAT3, CSF1, SLC8A1, PCK2, HMGB1, RAB32, LONP1, DAAM1, ROM1, BRCA1, KCNJ18, CTC1, MYD88, SPTLC3, BMPR2, CDH18, FCHO1, SCRIB, CBX4, EIF3H, APOA2, HSD11B1, CFAP100, ATP5F1C, XYLT1, ATP13A2, NHERF1, MRPS17, KCNA10, G3BP1, PPM1N, NPHP4, XAB2, DCT, MISP, XPC, CASP3, TRIM8, SMCR8, FBH1, POT1, NPR2, DDT, WFDC10A, NSDHL, HTR1B, TRPV6, SUMO1, FBXO45, VPS37D, PTPN11, SIRT1, POR, ROMO1, EMB, TADA2A, FADD, GRIP2, FMN1, PGLYRP2, TGIF2, ARPC5L, MYO5B, HOXB2, LEF1, KCNJ9, CDK5RAP2, CDC14B, TREM1, MYH3, CCNB3, GNPTAB, PARG, SERPINF2, KCND2, DNAAF1, KCNA1, CDH1, GPD1L, SASH3, KDM4A, CCDC88C, CTBP1, FGF10, SPOCD1, IL23A, CTBP2, EBI3, CEBPG, DMD, GRM2, CAPG, DRG1, WNT7A, ZNFX1, GCNT2, FZR1, PPARGC1A, CAMK2D, LAMTOR3, C2CD3, DRD5, ANXA2, GRM5, BCL2, MTCH1, ATF6B, PTK2B, HACD3, BIRC6, LTF, GBX2, TBCE, HRAS, PCSK1, MRTO4, WNT3A, POU4F2, SEMA4G, PPP3CA, CDK10, TFF1, SLC15A4, COQ2, RAMP2, ST3GAL1, CPAMD8, GSG1L, TFAP2A, BCKDHA, EPS8L3, EDNRB, PLD1, GSTA2, H4C1, PLEKHM1, MAK, EPO, CACNA1I, RTEL1, SETD3, DLX6, DTL, SLC12A8, CDC42EP2, EMC6, BTK, CAV3, NUP188, SMYD5, HEMGN, SLC25A34, PRKCE, PARK7, PTN, PPID, SMURF2, FGFR2, PSEN1, ATP2C1, CSRNP2, NCBP2, CCNE2, GRP, HADHA, GLI2, HBS1L, CD70, RIF1, ETFBKMT, KCNQ1, PAWR, ELOVL5, ZMPSTE24, METTL6, BCL7A, ATIC, ARRB2, HTT, FAXDC2, STK11, HOXA5, PLEKHA8, BCS1L, EID2B, GALNTL5, PPP1CA, IL6, FOXA1, GOLGA8T, C7, PHLDB2, SMYD3, ZBTB7A, SOD1, ATP5PO, WDR4, NLRP11, CAMKV, COL10A1, SDC4, SIRPA, CDC42, BBS2, SYT8, VEGFB, CASK, DDR1, TTBK1, NFKBIZ, EMD, ID2, MYRIP, SPMIP6, IFT57, GIPR, PDE4D, PLA2G4A, CACNG6, NOC2L, EMP2, CA2, UXT, RTL4, ARNT, MIF4GD, CDC37, CYP4F3, PACRG, MLST8, NRIP1, RAB35, GMIP, ADI1, ESAM, SLC25A44, IL1A, KCNC2, CACNG8, NFYA, SMC5, PDIA4, CPNE3, SELENOT, CCN4, PRKCD, WNT7B, AURKAIP1, MYO9B, APOB, BAD, FXR2, UGP2, SPTB, NCK1, CNGB3, CXCL9, OR6K6, UNG, C5, LRRK2, BMP7, COXFA4, TUSC2, MMRN2, CDKN1C, KLHL25, COL9A1, MGST3, ORC4, SDHD, IFT81, DYRK3, IQCB1, RUVBL2, TUBG2, APIP, CX3CR1, KLHL10, GNPAT, NTRK2, MAPT, CUL4A, TNR, PABIR1, TNFRSF1A, DAZAP2, SDC3, CCDC80, STARD3, TNF, AUNIP, CHMP4B, PROK1, GAS2L2, TOM1, TXNL4A, IL18R1, PLXND1, CLN8, LGMN, CAMSAP1, MRPS24, BLOC1S3, CCND1, DDX23, CD46, FLVCR1, DHX15, CRYAB, RFC1, SERPINA6, E2F8, NOMO3, NF1, DEFA5, DUOXA2, GSDMB, GHSR, AP5S1, GPX1, SLC36A1, SWAP70, PDCD10, IL31RA, CYBB, MYC, MPDU1, ASIC3, ATP5F1B, ETFB, KCNK2, MLXIPL, NDUFB2, PCDH17, GDAP1, ROR1, STAT5B, CLASP2, SUCNR1, HMCN1, STRA6, RBM8A, DNAH5, DAB2IP, USP33, BCCIP, PCSK5, CD84, RTKN2, ORC3, DHDDS, IFI30, APOC3, GSK3B, BRSK1, ASAP3, TFAP2B, CAV1, CHCHD6, GP9, MRPS16, SLITRK6, RPS6KA6, PDZD7, NEFL, ZMYND8, HLA-DRB5, NUMA1, GDF10, PPIH, GTF2B, EXOC8, SMARCA1, ATP6V0E2, MAP1B, SYT10, STATH, RNASE7, MSH2, EGR1, MAP2K1, SSH1, ATP1A1, RALY, ATM, EXOC6, CGB1, STK39, COL5A1, HEXA, FASN, NDST2, MR1, KRT14, CD80, COL4A1, SPDL1, NOTCH4, DAZ4, EIF3I, TMED9, PRKG1, FGF21, IL7R, JAK1, PTGER4, CAMK4, CORO1C, AURKB, SLC25A32, MED1, FLNA, CLEC4E, PRPF19, PTPN2, CD2AP, SGCB, FBXO15, LRRC55, GLI1, VAMP4, ARHGEF7, KCNA5, PRKACA, ATP1B1, NEXN, OR14A2, STAC2, IL33, ENO1, CDH8, SYT7, CRHR2, DHRS4L2, BRMS1, DNAJC30, TMEM198, BNIP3, RAD51B, METTL23, PRKACB, IMPA2, OVOL2, CXCL5, SLN, DLL1, ATP5MK, CHD8, IGF2BP2, COL16A1, MANBA, NF2, EIF2B4, SHROOM4, SLX1B, SHISA7, IL4I1, FLVCR2, DMTN, TGFBR3, CIDEB, SCNN1G, PPM1A, FEM1B, CRKL, OPRD1, IL1B, TRDN, SETSIP, SCYL1, MAVS, CCR2, FHOD3, NDFIP1, LHX3, BOLA3, EPHB2, SIRT6, IDUA, MAP3K3, ARHGAP17, HIP1, LEP, CNR2, LRG1, MT1A, DAD1, CADM1, PRTG, SREBF1, HINT3, INPPL1, INPP5F, CD1C, SGTA, NCAPG2, NTRK3, CES3, SMARCA4, EZH2, SLITRK4, ATP5F1E, CORO1B, FBXW7, SIRT7, DEFB1, SMARCD3, WNT5A, TMEM106A, CHP1, CARF, AVIL, HNRNPU, ERC1, NPY1R, TRRAP, ASL, CD44, ARHGEF38, SOAT2, CASP1, PDAP1, NLRP3, DOK1, FN1, PGPEP1L, ENPP1, DIAPH2, PDE9A, NLRP12, ROBO2, CNGA1, PTPRS, RPL30, PSPC1, H4C5, SLC27A2, CDK2, SLC8A3, MAN2C1, RHOT1, ESR1, NDUFAF1, SRI, CAMK2B, ALG1, ATP7A, JAG1, TNFSF4, PKMYT1, DAPL1, NIBAN2, PSG3, CD47, INTS7, DPM1, SETDB2, KREMEN2, ITPKB, SNRNP200, RAB11A, EDNRA, PLAAT4, REST, SORT1, MYO15A, GLRA1, MCM2, CLN5, FUT1, MTMR4, FYN, EYA3, BBS4, SLC9B2, CFTR, KCNE3, SRRM4, VPS50, KIF13A, POLR2G, SV2C, CCL24, IL18, FUT2, HMCES, DCANP1, PLEKHJ1, OR11H2, GALNT11, MTOR, RACGAP1, ERCC6L, SLC17A6, HGF, BIRC5, HTR3C, PGLYRP4, CCL26, PSME1, RAB43, SGF29, ARF4, RNASE6, TBC1D3E, SLC7A13, SIRT2, CALCA, BTN2A2, GPATCH3, FKBP8, KIF5B, SUFU, DLGAP5, CARMIL1, MT-ATP6, RPL22, HIF1A, VPS33B, SEPTIN5, PIGQ, HAS2, GPR37L1, OXSR1, CSH1, FAS, RNFT2, PIGW, AXIN2, TREM2, CHODL, IFT80, RARG, VEGFC, BMAL1

Column: peerj-13-20467-s006.xlsx-c5_go_v2023_2_Hs_symbols-Unnamed_91
Genes (1590): ADIPOQ, HSPD1, ATPSCKMT, KCND3, ECE1, MTCH2, GUCY1B1, SP1, BCL2, CBFA2T3, BRCA2, KLF7, PCDH18, DFFB, ATP6V0D1, GLRB, LFNG, BTN2A2, APOL2, KIF14, WNT7A, BRD8, DNM2, CCR10, FAXDC2, DDX24, KNL1, P2RX6, RIPOR2, PPIA, WASHC5, MYO1G, RPL22L1, CLN6, IMPACT, TSLIG3A, MGLL, FASTKD3, CBY1, DOK2, SLC39A3, TASL, KCNK3, PIK3CA, CASP1, PFKL, HSPA1A, PVR, PDCD10, FECH, HELQ, IL2, SLCO1C1, CTBP2, UPRT, CIT, SLITRK5, CASP2, KAT5, GRAMD2A, NR1D2, SAMSN1, SLC34A2, SYTL1, STPG1, PRDX1, SHANK1, U2AF2, TBR1, RAB11B, CYP27B1, GGA2, PLXNB2, CDKN1B, CCNF, SEMA7A, CEBPA, PPP3R1, LHX1, FER, DCC, COL17A1, HOOK3, TECTA, HBA2, SCPEP1, ATP7B, NR1H3, IFT81, SLC17A7, TMEM126A, BAK1, GIGYF2, CASP8AP2, SRXN1, GAA, MYH13, CFAP61, SYN1, CALCR, KNSTRN, DMTN, ERCC4, COPB2, RAB3B, CHRNA3, HFM1, TAF1, TULP3, ARX, KCNC3, EGLN1, MAP2K2, CCL25, MAGEC2, DIAPH3, ING5, FUBP3, PKM, VAMP7, RAB27A, OSTM1, LEPR, MYO5C, CALM1, ARL3, EFNB1, FEZ1, RAB3A, CD38, ILDR1, SUFU, FERMT1, OPN4, CDON, PAK2, INPP1, BMP4, SLC22A2, DIO1, OSBPL1A, PIM3, DEFB103A, PTPN22, BCL6, DYNC1H1, SMURF1, CTNNB1, CUL4A, ETFDH, NDFIP2, GATA1, POMC, SMARCAL1, TFE3, TEK, ATP6V0E1, IL1B, GSTM2, BEST3, DMPK, ORC5, FOXA2, HPGDS, SRCIN1, PIGS, KCNQ5, TDP2, SPHK1, CCZ1, LIMK1, ALDOC, SIGMAR1, SLAMF8, POSTN, SP100, NUP205, BPI, MYD88, PPP2CA, STEEP1, FICD, CD63, NF2, KCNT2, AURKB, MFHAS1, VAT1, STEAP3, NDST3, IL18, CATSPER4, H2AC1, MKKS, CAPZB, CDH19, CPEB2, CNEP1R1, CRIM1, CHD4, SPICE1, NSMCE3, SLC46A1, JAG1, CIDEC, GUCY1A1, MED12, UPF1, BCL11B, MIMS2, SETD1A, CDK3, SAV1, IL23R, GHRH, GIP, INPP5K, STUB1, SNX25, TOMM70, TIRAP, METTL15, XRCC5, YJU2, KCNRG, PDGFB, SELENOS, IL21, SYNC, CRH, DRC2, PROP1, LONP2, ERCC6L2, EPG5, ENTPD7, CDC42EP1, RNASE10, PLA2G4B, LBR, CYBB, CPLANE2, MAPK1, DAO, BAIAP2L1, OPRD1, USP17L7, DAAM2, CACNG8, PLD2, ASNS, PPP1CC, GRIN3A, LIMCH1, LEF1, SMPD3, ST3GAL2, TNF, POU3F2, ENPP2, RAC1, PINK1, RIT2, CDKL3, CAV2, DLC1, MTMR4, PGGHG, EIF2B5, SIRT6, ERCC1, GPSM2, NSUN2, COL11A1, RHOT2, SYT9, USP24, CDH2, TPGS1, TNFRSF1B, KLHL22, ARHGAP25, BRS3, CSH2, ATMIN, NDUFB1, CMKLR1, PTPN3, METTL22, STAT5B, OOEP, AP5Z1, OSBPL5, DNAAF5, CAPN14, MT-ATP8, HNRNPU, MYO16, HLA-DRB5, SEMA4D, KCNA10, SDHB, IFT25, TFF2, SAT1, RELA, LYSET, BDKRB2, DNAJC6, CXCL6, SDC4, PIK3CB, CENPK, METTL3, EFNA5, THADA, TOM1L1, SPTSSA, DEFB1, CLEC16A, PKD2, ACTBL2, XPO1, CAMSAP3, BCL2L2, VASP, CCDC125, NLGN3, PLA2G2F, IL18R1, ROCK1, ALG10, MEFV, HEXB, MTO1, PELI1, TTC19, UBE4A, VPS35, KICS2, YY1, BLOC1S5, MANBA, CYP1A1, SEMA6A, LARGE1, PARP1, P2RY1, DNM1L, CDK5, HK1, CSF1R, ARHGAP33, CCN2, CHMP4C, MLXIPL, GLI1, SLC25A26, SH3RF1, CGB2, TBC1D24, SLC35E2B, PMAIP1, CHEK1, GSTP1, FOXS1, FSCN3, IGSF21, LEPROT, AKT2, MED17, ESCO2, BRAF, CGA, SFRP2, RUVBL1, HTR3D, PSEN1, C1QBP, PDGFRA, LZTFL1, BNIP1, LRP2, BMP5, BIRC5, PPP1CA, ST8SIA1, GNB5, RAB3GAP1, OR6N2, RNF14, KDM4C, RTKN2, DMRT1, LHCGR, DYNC1LI1, FEZF2, GNAT2, DOCK9, MAP2K1, RPS6KB1, CLU, RORB, METTL21C, WNT8A, C8A, DCN, IRF1, GPAA1, HIF1A, FAS, NOS1AP, PFKM, HIP1R, HOXA13, APPL1, NPY2R, TRIL, MEF2D, GRIP2, HIP1, EGFR, FLII, ARF4, CX3CL1, MED6, SQSTM1, BCL7B, SEC24B, NRXN1, B9D1, SLC25A21, CDC42BPA, SLC12A1, TEKT3, PRAP1, EGR2, ENPP7, GLUL, CDK5R1, ELANE, CNOT4, IDH3B, CLOCK, LTBP3, SLC24A1, CASP6, ROMO1, CDC16, TSPAN5, MN1, GGT1, MRPS17, GAL, OR10T2, FBXW7, FES, INHBA, NDUFB3, RAB7B, CHFR, GDF2, PDE5A, PI16, DDX46, BST2, HIPK1, CCDC136, LAMB1, PIKFYVE, CLASP1, COXFA4L2, FLG, COL4A2, NUP58, CASK, IL10, IRX2, EEF2K, WLS, CD2BP2, DVL2, G3BP2, SMPD1, MREG, PDE4B, PTK2B, FOXH1, GNAQ, HRK, CCR7, INPP5J, FLNA, DAB2, HEY2, IL20RB, PDHA2, PET100, PPIL1, GAS2L1, CAPN3, ARHGAP18, PCK2, RPL36, TREM2, HYDIN, ASCL2, CNGA1, CXCL10, MIA3, RAB30, YAP1, CASQ2, CAMSAP2, RIPK2, REST, OR1J1, BMP2, PHF24, GSN, ATP6V1E2, DBF4, ANXA1, GHRL, GPATCH3, FABP4, CD74, NSFL1C, IL4, PHF10, APOBEC3G, PXK, RASSF5, SLC12A7, CFAP126, RCBTB2, DAZ1, CNOT7, NSMCE2, MEGF10, RYR2, HSD11B2, MLYCD, PDCD6, HSF1, VPS51, RNPEP, TGFB1, CADM4, ITGB2, ITCH, ROCK2, LYN, IFT80, ARRDC3, RIMS3, CPLX2, YTHDC1, BDNF, YWHAE, ATP13A2, FRAT2, GAS2L3, EFNB3, PRAME, PLAAT5, HAVCR2, ATP2C1, QKI, DNAJA3, PPM1B, CTSC, DOLK, FKBP4, SLC26A2, WNT3A, COL1A2, GULP1, RPS20, VGLL4, NAF1, SLC12A9, SLC7A11, RNASE7, CYBRD1, FXN, GALNT12, DLGAP5, CFTR, HACD3, SULF1, MELK, GFRA1, DDRGK1, ARHGEF39, MT3, KCNJ8, LGI2, ATAT1, CNOT8, COX6B1, BLOC1S6, SETMAR, KAT2B, SLC4A8, CBL, PSME2, FKBPL, TACR1, CAPZA1, OCLN, HK3, PTGR3, HOXA10, CLSTN2, RAD50, RNASE11, EXT2, DMRTC2, LBH, POU5F1, HNRNPC, OAS1, SLC36A2, SYNRG, GRB2, METTL16, RAB21, LCE1A, ISY1, GATA4, ZNF365, LARP1, BCAS3, NCKAP1L, CABP1, SIN3A, NECTIN2, GNB4, NAA60, SLC32A1, RAD9A, JCAD, CRK, CALN1, KRT16, DDX60, BCL10, INSIG1, VMA12, RORA, KRTAP9-2, PRKCQ, EGR1, SEMA5A, NET1, SCX, CGAS, BCAM, OXTR, OXT, GAPDH, DIMT1, PHACTR3, TIGAR, TUBB2B, TBC1D3F, CHD7, VPS54, LGR4, PKLR, AREG, CCDC92, ISG20L2, MTFMT, MOS, APOA4, FMO1, CNGA2, SMYD1, STX3, PCYOX1, ITGAD, LRRC7, BBS4, ITGA2, EIF3J, FUT3, SLFN11, ECT2, HEXA, PDE6H, DGAT2, CD55, ELF1, HMGCS2, CSNK2B, ADIPOR1, RNF152, SEC61B, GLP2R, GSTA3, SOAT1, MRPL1, BIRC6, CDC50A, FAF1, NAIF1, RUVBL2, APOA1, GOLGA4, OCEL1, DEFA1B, MAPKAPK3, WNT7B, PER2, KCNMB1, ITPA, LTF, PCID2, LIG3, IFT140, JAGN1, STIL, MAP3K5, CDC42EP3, NGFR, ANXA3, TMEM59L, CHUK, ZNF148, ARHGEF4, ENPEP, DDOST, GDPD1, BNIP3L, KCNIP2, CDKN1C, SERPINB7, CENPW, WHAMM, PFDN5, RMI1, KSR1, ARHGEF5, EXT1, HDAC2, PDIA5, CYP26A1, LOC102724560, C9orf72, NFASC, NFATC4, HOXB1, CLK2, DAG1, CYRIB, CHMP4B, FZD5, WFDC10B, KIF25, PML, MAP9, RB1, CD300A, LEP, USP6NL, FKBP9, VDAC1, FOXC2, TBX1, SERPINE1, SRC, VPS18, IGF2, SNAI1, CA3, TXNL4A, DLGAP2, DMD, COMP, PEX5, MRPS18A, CIAPIN1, HOXA5, CSRNP3, NMI, RAD51, XRN1, SNCA, HMCN2, CLIC2, MMP2, DHRS7, ERBB2, CTTN, FADD, NAPEPLD, MMP14, CCR2, GFUS, DPY30, MAST2, CRCP, EPGN, SORBS1, ERAP1, PLAT, ERC2, NRP1, EIF2AK2, NOP10, MIF, USP17L2, CHP2, CCL21, KPNB1, JAK2, PROX1, RFC2, CD81, TAL1, CNOT2, BMPR1B, SCIMP, DDX54, JARID2, CATIP, UBR1, PRNP, SLC9C2, NDUFS3, SCN3B, OR14C36, SNRNP27, PPARA, CORO1C, ING2, DDX20, APP, SERPINA7, PLA2G10, CFAP206, NOG, DHX36, SPEF1, ATF6, RBM47, NOPCHAP1, PYCARD, CARD10, CACNA1S, HTR2A, LILRB4, DHPS, TMEM9, TXLNG, COMMD1, LILRB2, BAP1, IL6, PLAG1, NADK, DAB2IP, USB1, NOP53, STAT1, FGF9, SLC38A5, NUP37, NCKIPSD, EXOSC5, PSG4, DDR2, FCGR2B, USP39, GRM1, ATXN3, SLC22A9, MAP3K20, STX16, VTI1B, HBA1, XBP1, BCKDHB, EMILIN1, STAT6, PRKCH, MAP6, SERPINF2, FOXJ3, CDK10, WDR4, FGF21, ARHGDIA, CPEB3, SLC35B4, HNRNPD, ACSS2, TRMT10C, KCNC1, POU3F1, CNTF, NEK8, TAF2, ELOB, CAMK2A, DRD3, ATP5PB, NDUFV1, GRK5, SLC34A1, CLEC6A, NHERF1, PI3, NLK, KCNE4, GSX2, BOC, HOXB3, UTP11, FKBP1B, CD86, P2RX4, CD47, NELFA, CDK6, DRC7, SULT1A2, RACGAP1, CTH, TP53, FBXO22, CRLS1, SLC8A1, LGALS9, GLRX2, TYK2, MAGEA3, CBX8, HRAS, NHERF4, NR2F2, TYW5, FN1, LAG3, CDC42, RETSAT, MIOS, DLL3, CPAP, ATG12, NLN, TOMM22, TTN, VPS4A, H4C6, IVD, JUN, KIF15, LPAR1, RAPGEF2, IGF1, GRN, BHLHE40, SLC5A1, F2, SNAP23, DAZL, CCR1, EXOSC3, IL15, NR1H4, PAX2, TRAM1L1, TRIM32, GPR101, SLC9A1, PTPN2, IL36RN, FLCN, SDF4, SUPT16H, COQ3, KATNB1, GRAMD4, TTYH1, FCHO2, SPTBN1, NFYB, CITED2, EDA, PTS, ALDH1A1, BRD1, YEATS2, ATP5F1D, CAMK2N1, CLN3, NUPR1, TUBB1, AURKA, MCM3, FOLR1, PAXIP1, RC3H1, TMEM38A, SMYD5, PNPLA4, BRINP2, JUP, MYO1E, CASP9, ATP5MJ, UBXN8, HNRNPA0, COQ10B, FOS, ATP5IF1, PIGY, POLR2E, FARP1, TSPAN6, EFNA2, PRKACB, PIP5K1C, ASCC1, RAB34, NOTCH2, ARL6IP5, BCL2L11, ISL1, CAMKV, SYT7, SYT11, ETS1, KIAA0319, ERRFI1, BBS2, GLI3, CTDP1, EXOC2, CCNO, CENPH, APOBEC3C, RAD51C, ATP6V1B1, RANBP2, FLRT3, KCNK2, LRP5, SPDL1, STC2, DNAJB1, CBFB, CAV1, AP5S1, DEF8, KCNJ2, LCN2, MRPS25, HES5, ASGR2, FSCN1, INS, HAUS1, RUBCN, UBP1, TWSG1, TAF11L4, GZMA, DDX21, B4GALT3, PAK1, IFI16, COL8A1, NOTCH1, NEU4, ELOVL7, TRIM14, GATA3, RPL31, LRRC8C, HLA-DRB1, GNA11, CLIC4, DHX16, USP32, SUV39H1, ARHGEF3, EP300, PTAFR, CRY1, SARS2, B2M, CDKN2B, SCN11A, PRTN3, JAK3, PDE3A, METTL8, MYC, DPP3, CARM1, BTG3, MAPK15, DNAJC11, CAMK2D, PDGFA, CHERP, MTRR, TRIM63, FGF7, REPIN1, HYAL2, SLC25A13, XAB2, SRI, MDFI, SLC24A5, GALR2, F2RL3, CD19, NPR2, PLA2G3, H4C11, PPP3CA, SCGN, ESR1, PCNA, SKI, MESP1, OBSL1, CYP2E1, CASC3, MAML3, RASA3, BRCA1, MRGPRX2, EPO, CLTCL1, HADHB, ARHGEF7, EXOC6B, NLRP3, ATP2B4, NFKBIA, COLEC11, EVI2B, SFRP1, ATP13A1, BCKDHA, CASP4, HGF, ARFGEF2, CDH17, GAS1, SLX4, CCN1, CCND1, NLGN4X, EPB41L2, SESN2, GDF9, GPR108, LPL, ATP5F1C, C5AR1, POLDIP2, HNRNPAB, GRIPAP1, CACNG7, IFNG, USP18, PTGDS, KIF9, NOS1, ASB2, KHNYN, CEBPB, STOX1, DVL1, PIGQ, DUS3L, SHB, CD40, CHMP5, LACRT, DARS1, VAMP1, NNT, STARD3NL, PLG, BTBD9, AP5B1, RUNX1, SYK, MAGEA6, SRSF10, ANGPTL8, CNOT9, ARL5A, HS2ST1, ASIC4, MAGOH, CRACD, WNT1, PTN, SLC5A3, TMEM115, GEN1, PRM1, PPFIA2, SRF, PTPRT, ATP6AP1, ERFE, CD1D, PIGK, ZDHHC24, ATP13A3, CENPF, NXF2, BCHE, FOXJ1, ST3GAL1, MEIOB, CYP1B1, PDPN, PADI2, TGFB3, BHLHA15, DEFB118, NOS2, TWF2, NTRK3, SGPL1, NRDC, ARFGAP3, PAFAH1B1, FBXO17, KIAA0586, TAMALIN, NOXO1, HYAL3, TET1, SHTN1, TERF1, SNTA1, SLC2A1, DHX34, HSP90AA1, IFIT1, CREB3L1, CYFIP2, NPC2, EFNA1, DENND2B, DPM2, SPOCK2, SKOR1, BMP6, CDH1, ANXA2, TERT, MDK, STMN1, MTA1, CLEC7A, NUDT21, SPRY2, NDRG1, LOXL4, JAK1, CAMLG, DPP4, ZBTB20, TOX, BDH1, KLF2, CDH9, BMAL1, INSYN2B, KEAP1, APOE, DCAF11, HOPX, SPCS1, PPP1R10, STING1, ALDH3B1, CBLB, POLR2I, SSH3, LHX4, DCTN1, DDB1, PRKN, IRAG2, CDC14B, ATP7A, KRT84, INHBB, SEC22B, CARD9, UST, SNX18, ANKRD1, PTH, PHB1, CDH24, BCL2L1, SGTA, RNASEH2B, DTYMK, CABS1, SPRED2, CXCL12, PRKCA, PARK7, KCNJ11, TSPO, ORC4, CATSPER1, UCHL5, KANK1, ASPM, NXT1, GPR149, TDRKH, TICAM1, TUBGCP2, MIIP, RFPL2, TAF11L7, ATP1A2, NOD2, CASP10, XYLT2, UBA6, NAGLU, MYH7, MANEA, MYADM, HLA-E, RPGRIP1L, KIF5C, EDNRB, SOX9, CDK5RAP2, APLP1, CXCL11, FOSL2, GRK2, RALA, TPX2, ST8SIA6, WNT5A, CLIP2, CUL4B, HTT, POPDC3, RD3, COL9A2, ATP6V1A, PRKCD, PMS2, INPP5D, WDR6, SERP1, MVD, EIF6, MYOC, CMTM1, ARHGAP11A, KCNA2, FAM107A, ERGIC3, CCND2, CDC14C, ARID4A, G3BP1, MOB2, CDK5RAP1, FIZ1, PLEK, TRAF5, RHOA, IGBP1C, ARMC5, ELL3, MET, IRAK3, BTBD3, NOL3, CLDN2, DBN1, OTX2, PLA2G2A, GDF7, MTHFR, DDX6, MARVELD3, PLCB1, KDM4F, PLK1, KLK3, EPPK1, DEFB104B, MARK1, CLRN1, MPND, MRPS27, AZIN1, ATG7, GTF2E1, SHISA9, FANCA, VEGFC, DEFB124, C3AR1, CLBA1, SAA4, ENPP6, GJB6, CDC37L1, MAPK8IP3, TET3, FMR1, SEPTIN3, RFLNA, NDUFV2, HAX1, HSP90B1, IFT46, LY6K, F7, CCDC102B, PRSS56, ATP1B2, POLR1C, CHST8, KIF17, ARHGEF11, SRP54, GFI1, HDAC11, B4GALT1, SAE1, IL1RAPL1, GLP1R, TRPC4AP, SLC45A3, ARHGEF15, USP5, HDAC1, IGF1R, SETD4, DISC1, BTG2, IL9R, GPRASP3, IL4R, XRCC1, SYNPO, USP30, GPBAR1, AURKC, APH1B, PERP, AKR1B15, SLC1A1, RBM4, HSD17B12, CARHSP1, MT-ND6, OR11H4, NPAS4, HCLS1, CCAR1, VPS13A, FXR2, VWC2, DCHS1, KAT8, ELN, SHANK3, NOS3, CSRP3, TRAF2, THBS1, BRMS1L, LGALS3, ONECUT2, DUSP10, COX15, TENT5A, FZD4, C3, CAMK2B, CRTC3, GAP43, S1PR1, FABP5, OPRK1, SLFN12, ZBTB16, PHYH, TBX18, SLC7A14, SLC25A1, SLC13A1, TSC22D3, FST, TUBA4A, MICA, PYDC1, GCGR, NLRP2, MT1B, CRX, TTC21B, DEFA4, ODAD4, GART, ARHGAP26, NSUN3, EYA4, POPDC1, ATP5MC1, HSPA8, SPC24, ASXL1, HAS2, TNKS, BLK, LPCAT3, FAM53B, GLG1, GNA14, ATP8A1, DTX3L, TRAF6, CHMP3, PKD1, HDAC6, SNX3, DCX, ENDOG, CRIPTO, BIRC3, PTCH1, APOD, HBEGF, YWHAZ, NPM2, TMEM38B, USP34, GSK3B, KIF11, EIF4G1, MTOR, CXCR2, DVL3, DGKD, GALR1, COG7, IL17RA, DHRS2, MAP3K7, GSR, SCRIB, STAT3, TGFBR1, DNAI3, HSPB8, EBI3, PGLYRP3, CHCHD7, RNF146, POLG2, GABARAP, APC, STAC3, CEACAM6, APOC2, CYP26B1, IL23A, CXADR, GAS6
